Source: Rummagene, which extracts columns of genes from supplementary tables. Genes are given as human symbols even where the study used another organism, and not in the table's order.

Genes (10): SPARC COL4A6 ELN CD4 BGN NID2 MMP2 COL11A1 ITGB3 COL1A1
Column: SMLL-20-2310024-s001.docx-10-Gene_symbol

Paper: PMC11673523
